Paper: PMC3407801
Gene lists read by software from the paper's tables and supplementary files (Rummagene). Names were converted to human gene symbols, whatever the organism studied; row order is not kept.

Column: 1750-1172-7-28.nxml--Number_of_breaks_per_cell
Caption: As shown in Table **1**  Number of DEB-induced breaks per cell in cultured lymphocytes from healthy donorsHealthy donorsHD1HD2HD3HD4HD5HD6HD7HD8HD9HD10HD11HD12HD13Mean ± SD
Genes (9): HDAC5, HDAC3, HDAC2, HDAC6, HDAC9, HDAC11, HDAC10, HDAC4, HDAC8
